Paper: PMC10978537
Source: Rummagene, which extracts columns of genes from supplementary tables. Genes are given as human symbols even where the study used another organism, and not in the table's order.

Column: main.nxml-Table_1-Unnamed_0
Genes (10): ANGPT1, BNIP3L, CXCL12, DDIT4, EGF, ENO1, FLT1, PFKL, TIMP1, VEGFA
